Paper: PMC12480243
Source: Rummagene, which extracts columns of genes from supplementary tables. Genes are given as human symbols even where the study used another organism, and not in the table's order.

Column: 262_2025_4179_MOESM2_ESM.pdf-0-Gene
Genes (46): PDCD1 CD8A LAG3 KLRD1 PRF1 OAS1 KRT86 NKG7 CD3G HAVCR2 HSPA1A CD8B IFI44L GZMB KLRC1 ISG15 VCAM1 CST7 CD3D CD2 CTSW KLRB1 HSPA6 CD7 TNFRSF9 CXCL13 APOBEC3C CLEC2D TIGIT GZMA LY6E GNLY SIRPG APOBEC3G GZMH MX1 GZMK ID2 TNFRSF18 IFNG GRAP2 OASL CHST12 CD27 DUSP4 RBPJ

Column: 262_2025_4179_MOESM2_ESM.pdf-1-LINC02446
Genes (72): KLRD1 SIT1 ISG20 CCND2 APOBEC3G SAMD9L NKG7 ENTPD1 IL32 RSAD2 TNFSF4 IFI16 PTTG1 RAC2 ZNF683 IFIT1 CD38 SH2D2A NT5C3A XAF1 LRBA LYST CXCL13 GZMM DNAJB1 RGS1 CD82 PSMB9 NDFIP2 HCST CD7 CD3D PTPN7 HSPH1 HAVCR2 IFI6 CD2 ITM2A CST7 SAMD9 CD96 SP100 SH2D1A KIR2DL4 IFI44 HSPA1A GNLY TNIP3 FASLG SRGAP3 PRF1 PDCD1 CD8B HSP90AA1 TIGIT IL2RG RAB27A XCL2 CXCR6 CLEC2B HERC5 IFI35 LAG3 PHLDA1 IFNG KLRC2 LCK IFIT3 CD3E IFITM1 EIF2AK2 HSPA1B

Column: 262_2025_4179_MOESM2_ESM.pdf-2-CD3E
Genes (61): ITGAE CCND2 SLA2 CRTAM RGS2 CD247 CXCR3 IFITM2 HMGB2 CORO1A PTPN22 RAC2 CXCR6 UBE2L6 PYHIN1 SAMSN1 SP140 DNAJB1 PTPRC CTLA4 AKAP5 ITGA1 ACAP1 KLRC1 DRAP1 PLEKHF1 IL32 GZMH HCST CD96 TRAF5 ZBED2 TRAT1 SPRY1 CKLF MKI67 CD2BP2 IL2RG IL2RB GPR171 STK17A ITM2C PLSCR1 LIMD2 EPSTI1 ITGB7 JUN PTPN7 LCK ID2 IRF7 EOMES IKZF3 TOX ALOX5AP GIMAP7 EVL SMC4 CARS1 SNAP47 CD3G

Column: 262_2025_4179_MOESM2_ESM.pdf-3-LAT
Genes (72): BIN1 SLA SARDH ITM2A ITM2C RGS1 SRGAP3 DDX60 PDCD1 BST2 NUSAP1 PLAAT4 PMAIP1 HSPA8 ALOX5AP OXNAD1 ACAP1 ITGA4 CCR5 OASL PPP2R5C BUB3 CKLF OAS3 CRIP1 MT1F CD27 TSHZ2 APOBEC3G KIF20B ANXA6 KLRC4 CD69 HSPA1B SHFL XCL1 CD52 DUSP4 DTHD1 PCLAF TBC1D10C BCAS4 CDKN2C PTPN22 ANKRD28 GALM TYMS PAG1 RUNX3 PTPN7 SYTL3 DNAJA1 CLEC2D TRAT1 ISG20 IDH2 CMPK2 CD247 RNF213 HOPX LAYN GPBP1 CHST12 APOBEC3H PTPRC RPL41 STMN1 CXCR3 PSTPIP1 CD96 PARP9 TAP1

Column: 262_2025_4179_MOESM2_ESM.pdf-4-ELF1
Genes (77): CST7 ITGAE DUSP2 IL2RG ZNF683 PLAAT4 DNAJB1 CLEC2B ZBP1 PTPN22 TMPO PTPN6 SH2D1A TSPAN5 SRSF7 THEMIS GFOD1 BIN1 GIMAP4 OXNAD1 SNAP47 CPNE7 SLA2 TRIM22 CHST12 ID2 CCR1 PMF1 HLA-B APOBEC3C CD52 TAGAP GBP2 CISH RBPJ XCL2 LPIN2 ECI2 SPN CYTIP ADAR RPS26 IL32 PSMB8 SIT1 ORMDL3 LAG3 AFAP1L2 CORO1A TNFSF10 CXCR4 TRAF3IP3 RAC2 NAP1L4 TNIP3 PAXX DDIT4 TANK SYTL3 RESF1 HSPE1 CCL20 RAB27A IL2RB IRF9 DEF6 GALNT2 RUNX3 SMC3 LAYN MT-ND3 GZMM TBC1D10C GAPDH SH3KBP1 RPL39 LBH

Column: 262_2025_4179_MOESM2_ESM.pdf-5-SYTL3
Genes (74): CD48 CRTAM KLRG1 TIGIT RPS4Y1 ARHGDIB OXNAD1 SIRPG SLFN5 SKAP1 CGAS LAT PPP1R18 HSPA6 FYN ARPC5L TBCD PHF11 PAXX LCP1 ARHGEF1 CARD16 ARGLU1 CDKN2C ALOX5AP SAMD3 PPP1R12A ZAP70 NELL2 SHISA5 TBC1D10C PARP14 TMA7 RSBN1L SP100 STK17B CALM3 SUSD3 FASLG BIN2 GNG2 IKZF3 FUT8 ABI3 STK17A PLEKHF1 NMI IFI44L MT-ND4L DOK2 TOX SH2D2A MYL12A TNFRSF1B HSP90AB1 HLA-A GIMAP7 SLA RSRC2 EMB SPOCK2 GPR171 PCNA OAS2 PIK3IP1 PRKCH RABAC1 IFI27L2 TUBA4A CACYBP CHORDC1 NASP GOLIM4 SH3BGRL3

Column: 262_2025_4179_MOESM2_ESM.pdf-6-PCED1B
Genes (77): MCM5 SLA2 STAT3 CDK2AP2 ARF6 PDE4D GIMAP1 COTL1 HLA-C SIT1 RGS16 VCAM1 GBP3 TRAF3IP3 DDX24 SFXN1 PARP8 CD70 GOLGA4 ICOS CPNE7 NDFIP2 CENPF FYB1 LIMD2 ZAP70 TAGAP DEF6 ABI3 LYST NCOR1 HLA-A LCP1 SUSD3 HELZ2 ARHGEF1 SPOCK2 PNISR GALNT2 PNN RGS1 PLEKHF1 CLEC2D BTN3A2 SPINK1 SCAMP2 TERF2IP GNPTAB APOBEC3C PSME1 MX2 CLIC3 BTG1 RESF1 HLA-B IL2RB ITGA4 PSMB9 SEMA4A LY6E RNF19A SAMD9L ARAP2 PRRC2C SLC3A2 CCDC88B DOK2 RUNX3 TTC39C CKLF RHOH FAM3C CYTIP ITGA1 ITGAE CD27 COX5A

Column: 262_2025_4179_MOESM2_ESM.pdf-7-NELFCD
Genes (80): RNF213 PPM1K UBB SCML4 ARHGAP9 APOBEC3H CDK2AP2 PRPF38B SLFN5 UBL5 SKAP1 MYO1F PLAAT4 CD53 CD164 HSPE1 GYPC AHSA1 WIPF1 TMIGD2 SLC27A2 PSTPIP1 EED PAXX RRM2 CSF1 PRKCH SAMD9 ARHGAP30 MYO1G SHFL RGL4 NAP1L4 AIP PARK7 HERPUD2 PTMS NCOR1 YPEL2 HSPA8 ANXA6 DDX24 FYB1 PTPN4 CMC1 SRSF10 MAD2L1 MATK THEMIS SNRPB ZWINT BUB3 RAB3GAP1 PHLDA1 ARL3 GALM PCSK7 STK4 SERPINB9 TNFRSF9 PYHIN1 SLFN12L GABARAPL1 PPP1R2 SYT11 ABI3 TTC14 GBP5 DENND2D TRAF3IP3 HSH2D MPHOSPH9 SUPT3H NDUFA3 SH3BP1 SF3B2 CBLB CLK1 BATF LYST

Column: 262_2025_4179_MOESM2_ESM.pdf-8-PPM1G
Genes (78): IFITM2 COTL1 JAKMIP1 YARS1 PRP4K CPNE2 ARHGEF1 PIK3R1 IFIT5 CD6 MTHFD2 LBR IDH2 HSPD1 ANXA2R TSC22D3 SH3KBP1 TMX1 IFIT2 H2AC25 KRAS ATG12 RPS29 MCM7 RPS26 CASP3 CCND3 MYO1F TBC1D4 CENPK TSPYL2 RAD21 HAVCR2 SMC1A ARL4C XRN1 CBLB RBCK1 RIGI ARHGAP9 FAM53C LYAR IRF2 ICAM3 GYG1 SYNE2 DZIP3 HSP90AA1 CDK1 IFT25 IKZF3 BCL2L11 SEMA4D CYFIP2 ARID4B LMNB1 C12orf75 SUB1 CLIC3 CYLD HLA-E AIP WIPF1 TK1 RHOF PTPN4 GEM SQLE GGA2 SLBP RAB27A MYO1G RNF167 RBPJ MAP4K1 CTLA4 TMEM109 HNRNPA2B1

Column: 262_2025_4179_MOESM2_ESM.pdf-9-BTN3A2
Genes (76): CYFIP2 BARD1 PRDM1 F2R SKA2 GATA3 PLP2 DGKZ CMTM3 RPA3 TOP2A FUS SAMSN1 RASGRP1 PDE4D LBH NUDT1 MAP4 MYL12A TAP1 IFI16 GNG2 STK4 CASP1 PKM LPIN1 CDK12 KPNA2 CKAP2 TSEN54 DUSP2 MAD2L2 EWSR1 CKS2 CREBZF ARHGAP30 DAPK2 SAMD3 KIF2A PRKCH KMT2E PCED1B GIMAP7 CENPM DENND2D ROCK1 AOAH CALCOCO2 PDE3B GZMM SMC2 PSME2 INPP4B FNBP4 OGA ASXL2 CNP SH3BGRL3 ASF1B STAT1 GMFG CBX3 THRAP3 CD52 APBB1IP PPP4R2 STIP1 LSM2 DNMT1 MIER1 IL16 UBB TAF7 LAT NUCLEOLIN MSN

Column: 262_2025_4179_MOESM2_ESM.pdf-10-LIMD2
Genes (79): SMCHD1 IKZF1 CYTH4 PPP1CA NELL2 ARAP2 DHX36 TMEM140 IGFLR1 DDX39A TERF2IP SFPQ LAX1 DNAJC9 GBP1 DAPK2 TPR ZRANB2 CD48 CCSER2 MAP4K1 YWHAQ SPN SLTM IFIH1 FKBP5 C12orf75 PNRC2 GBP4 EIF4A2 PHYKPL PRPF40A ZC3HAV1 IVNS1ABP CHMP4A ELF1 DEF6 THEMIS HNRNPR CAND1 RAD9A FNIP1 NUB1 RPS27 ORMDL3 MAP2K3 VAMP2 ARL6IP5 ZAP70 RNF166 SRSF7 DNPH1 FYN EXOSC9 ITGA1 GNG2 DDX60L BIN1 S100PBP G3BP2 PRDM1 CYBC1 SLC7A5 ETS1 PTTG1 ZNF644 AKNA CEP57 TAF1D TPI1 PSME1 FEN1 XRCC5 GMFG SP110 TUBB LUC7L3 ATAD2 ARHGAP15

Column: 262_2025_4179_MOESM2_ESM.pdf-11-SH2D1A
Genes (78): RHOH PARP10 PIK3IP1 ARPC2 PSMB8 TRIM38 IRF9 TUBA4A GIMAP6 PCM1 RABAC1 ARHGAP9 U2AF1L4 BTN3A1 NHERF1 EPC1 SRSF2 DGUOK MPHOSPH8 SURF4 SON BBLN ITM2C CMC2 RNPS1 C12orf57 STK17A DDX3X ETS1 NSD1 NSD3 B3GNT2 HLA-F SP140 NOP58 ARHGEF3 RASSF1 SOD1 B2M HCLS1 SUPT3H C3orf38 ITGB7 EMB ARPP19 ATP6V0E2 ATP5F1E TNFRSF18 RBM25 PSMA5 UBE2N BDP1 CAPZB HNRNPF TLN1 CELF2 SPATA13 TSPAN5 HMGB2 TMUB1 FERMT3 RGL4 OST4 SLAMF6 SH2D2A ARHGAP45 CCND2 ARPC4 BUB3 HLA-E SASH3 S1PR4 POMC CD6 KLF6 CCDC88C LCP2 CDC42SE2

Column: 262_2025_4179_MOESM2_ESM.pdf-12-CASP8
Genes (78): UBE2T JUN FUBP1 SPOCK2 PSMD8 TSPAN17 PARVG SNRPD1 IQGAP1 RGL4 SNW1 GPR171 EXOSC1 N4BP1 DNAJB14 CNTRL SRSF4 RHOH USP1 ACTB BAZ1B TSC22D4 TRIM69 PTPN4 BTG3 UBXN4 UBB GPSM3 C1GALT1 FYN HMGB1 SH3BGRL3 ACTN4 IRF1 PLAAT3 MSMO1 ERICH1 ACTR3 CCDC12 PRKD2 MTHFD1 PIN1 CCDC85B KMT2A LBH LEPROTL1 UBE2C PDCD10 F2R RGS2 DCPS MTF2 PPP1CC GSTK1 LNPEP HNRNPD POLR2G ITK SUSD3 CFLAR PCMT1 CFL1 ACTG1 SUPT16H OPTN MCM3 DNAJC7 ATP5ME CTCF HCLS1 APBB1IP TMSB4X RTF1 YEATS4 CD99 HERPUD1 RBX1 DEK

Column: 262_2025_4179_MOESM2_ESM.pdf-13-H2AFZ
Genes (79): C12orf57 ZRSR2 PGK1 PPP2R5C FKBP5 RPL37 ATP5MG HLA-A MIS18BP1 NOP56 PSME1 SUZ12 NUDC RHOA PTBP1 FAM111A DNAJC8 PPID RPS19 TRA2B PDE3B CLIC1 RICTOR DNTTIP2 CPNE1 CYB5B SCML4 VRK1 WDR1 MCM6 CLIC3 CTLA4 PFN1 HNRNPC COMMD7 NIP7 DUSP4 PCID2 ILF3 CELF2 SRRM1 HP1BP3 RALY CCT3 NUDT21 PHIP DDX17 CYFIP2 S100A4 POLR2K MT-ND2 CHMP5 EMP3 RAN ZFP36L2 SKAP1 CAP1 CCT8 TNFAIP3 SP140L CD53 MBNL1 FDFT1 USP15 ATXN1 HSPB1 IWS1 ISG15 C19orf25 ICAM3 PPP1CA WDR54 ARL6IP6 RECQL MT-ATP6 HDIP1 EZH2 EIF5A SELPLG

Column: 262_2025_4179_MOESM2_ESM.pdf-14-ACP5
Genes (80): SCAF11 ARHGAP15 ZFAND2A ABHD12 BNIP3L TMED10 LPXN RPL38 IFI27L2 RPS28 TP53I3 RHOF ATF7IP CSK TBK1 MT-CO2 ERGIC1 HNRNPLL ZFC3H1 PRPF38A TMEM106C TBCA PPP1R18 ACTB RASA2 TCP1 CETN2 UBE2E1 RASSF4 MYL12B CFL1 ICAM3 KLRB1 GPRIN3 VCF1 ARL6IP5 RPS15A CALM1 COMMD6 MAGOH RAB34 DDX5 RPS24 CNBP HSD17B11 SNRPD2 PPP3CC PRPS1 CAMK4 PCSK7 DDX46 CCNL1 NECTIN2 ERGIC3 HTATIP2 RASGRP1 HLA-C DDHD1 ELL2 SPTBN1 BCAP31 CDCA4 ENSA GATA3 VAT1 ARHGDIB ITSN2 CLPP PGLS PPP1R15A SF3B5 SAE1 DENND2D NKTR HIRIP3 GIMAP2 MPZL1 CD84 SRD5A3 DDX50

Column: 262_2025_4179_MOESM2_ESM.pdf-15-PLSCR1
Genes (75): FNIP2 COX17 CALU RPL31 SLC43A2 ATP6V1B2 ARHGAP18 EPSTI1 PEPD FKBP2 PTPMT1 MORF4L2 AGRN CHMP4B JUNB ANXA4 BEX4 RPL14 HEBP1 ATP6V1F DRAM2 TNFRSF12A GSPT1 PFDN5 BAG1 SERPINB1 LAMB3 TXNRD1 LTAP1 PCBD1 TNFRSF1A CDKN2A TOMM7 CRTAP KLF2 SKAP2 SMS DRAM1 ADA2 YWHAG PABPC4 CLTC SDSL CD63 ADAM9 VAMP5 MAP3K8 F11R B3GNT5 STX11 RPS3 H2AJ LGALS9 ATG3 NAA20 EBPL GAA PLEKHB2 SRD5A3 CHP1 PSMB5 ATP6AP1 EFHD2 CEBPD IFI6 HCFC1R1 HSBP1L1 ZNF331 ARF4 SLC2A1 SPART KRTCAP3 LAMTOR2 PLAC8 EIF4EBP1

Column: 262_2025_4179_MOESM2_ESM.pdf-16-SLC44A1
Genes (77): GNB4 RPLP2 CCDC50 PSMB5 RPS4Y1 NUDT16 NPL RPL12 CD300A SNX3 SYK SNX2 PDZK1IP1 B3GNT5 BLVRA NANS PEA15 CTNND1 STX7 KLF6 PRCP RPS12 LAIR1 RIPK2 LAMP1 IRS2 PSIP1 ADAM15 CRIP1 RPL35 FGL2 BAZ1A CD151 EEF2 TUBB6 DHCR24 CHMP3 DUSP6 PRXL2A GADD45B GNB2 TMED10 TBXAS1 GCA CTNNA1 MT1E RAD23B CIMAP1B THEMIS2 FOS OPN3 RDX LYN ADAM17 PEBP1 ADIPOR1 CD63 LITAF RAB1A RPL26 NINJ1 KDELR2 LTBR DDAH2 EIF3F PPP1CB NMB NQO1 ICAM2 JUP PDLIM5 TMEM219 DST NFIC H1-2 RACK1 CD302

Column: 262_2025_4179_MOESM2_ESM.pdf-17-ARL4A
Genes (79): SSR3 MPP1 RRBP1 BNIP3L KIF5B RTN3 RPL29 C3AR1 SDC4 CMTM7 B3GNT5 WARS1 RPL22 SH3YL1 NOP53 CEBPD P4HB RPN1 ASPH PEA15 STX7 SPTBN1 FOSB ABCC3 HMGB3 TSPO RNH1 TMT1A APLP2 CKB NFE2L2 ELL2 YWHAE IFT57 NICOL1 DST SDCBP PEBP1 CIMAP1B PICALM SMIM3 PARP14 CLIC4 ENG AK1 UQCRB CTNNB1 FURIN NINJ1 LPCAT1 TC2N ACP5 SLC25A5 IL18 SKAP2 CKS1B FLOT1 FNDC3B LGALS1 PRDX2 NPL IDH1 HPGD PTPN12 NFIC LTBR AKR1A1 FNIP2 TUBA1C F11R CD302 MGST3 EIF3E SLC39A1 ACSL1 SNX3 ATF5 LRP1 MIDN

Column: 262_2025_4179_MOESM2_ESM.pdf-18-SLC25A37
Genes (78): S100A14 TACSTD2 NHSL2 CORO1C SQSTM1 TAX1BP3 KYNU TUBB CHP1 LAMP2 TNFAIP3 CAVIN3 GABARAP C3AR1 BRI3 GLRX IFT57 LRP1 ADAM15 JUND IL18 ATF5 TFRC ARPC1A ALCAM LAMP1 KHDRBS1 RTN3 BNIP3 MAP3K13 GNB4 CALU PGRMC1 SWAP70 PRXL2A NUDT16 MPP1 RPS21 FLOT1 SPINT1 YBX3 QKI AVPI1 LYN RNF13 RAB1A SCPEP1 CHMP1B TOMM20 RPL35A FGR SERPINB6 IRF2BP2 ATP5ME RDX RPL30 HSBP1L1 H3-3A SPINT2 RBM47 LEPROT ZNF90 EIF4EBP1 UPP1 HMGB3 DYNLT1 ASPH WASF2 MRPL14 BEX4 TUBB6 RPS10 EIF2S3 MORF4L2 LMO7 GM2A HMOX1 HYAL2

Column: 262_2025_4179_MOESM2_ESM.pdf-19-CD300A
Genes (72): DPYSL2 RPL8 CRTAP ALCAM TCN2 CANX MGLL VAMP3 FLOT1 RCN1 LAMP1 SPG21 TMEM141 NDUFB1 SWAP70 ANXA4 ARF5 TNFAIP2 CLDN3 HTATIP2 RPL32 ADAM9 MSRB2 LMO7 HCK PGD SDCBP RNF13 CSDE1 C2 PPA1 EFNA1 SMCO4 ATP6V1F RPL36 TUBB6 SNX10 KDELR2 IFT57 ALKBH7 CDKN1A CLIC4 KRTCAP2 DST CORO1C CRIP2 BRI3 ENG SLIRP RPS29 FNDC3B MMP14 YWHAH KRT8 DDAH2 LACTB VSIR SLC44A1 RAB20 UBE2E2 ATP6V0B IL18 GM2A GNAQ SFTA2 RAB32 PPP1CB IER2 RPS18 CRYBG1 CD40 ST14

Column: 262_2025_4179_MOESM2_ESM.pdf-20-DPYSL2
Genes (75): YBX1 PNRC1 MGST3 SLC31A2 THEMIS2 CLIC4 SMS YWHAE SLC25A37 MUC1 HCK ANXA4 QSOX1 SLC25A6 HEXB LAMP2 RPS27A SWAP70 VAT1 JUND UBE2E2 AHNAK ATP6V0B FOSL2 RPS20 ACSL1 SLC16A3 MRPL14 S100A16 MPP1 NME4 PLEK COMT ATP6V1G1 TMEM219 MYC RBM47 EPAS1 ZFAND5 SORL1 RRBP1 MSRB2 ADI1 KLF2 CTNNA1 PTPN12 KLF3 WARS1 LGALS9 TXNRD1 ICAM1 RCN1 TCEAL4 HSBP1 RPL36A PFKFB3 ATP1B1 CCT5 BID TKT RDX C2 IFI44L B4GALT1 VSIR NDUFB1 RPL13A HEBP2 S100A13 TESC ICAM2 LYN RAB32 TSPAN3 ENG

Column: 262_2025_4179_MOESM2_ESM.pdf-21-AVPI1
Genes (74): AP2S1 ARL4A AP1S2 CTSD MFSD1 BCL2A1 RPS13 PGD CAVIN3 H1-0 KDELR2 SMCO4 KRTCAP3 AKR1A1 MACROH2A1 RPS27 TSPAN13 MYC HBEGF CHCHD10 ATP6V1G1 RPS6 MSRB2 B4GALT1 ARPC1A MMP14 SLC25A37 TREM1 RAB32 ATP6V1B2 GM2A IRF8 SDC1 XBP1 TYMP BRI3 TALDO1 RPL37 ADAM9 ST14 RPL37A VAT1 GPR183 ACTN1 TUBA1B RPL21 RPS16 RBM47 BASP1 PLXDC2 CD86 MT1X LGALS1 MAP3K8 CD40 LEPROT CHMP4B BNIP3L CD83 PDXK MAL2 RPL38 RPL11 NQO1 NME4 ATP2B1 ATP1A1 CYP27A1 FKBP2 RPL18A RPL4 BNIP3 PLD3 RAB20

Column: 262_2025_4179_MOESM2_ESM.pdf-22-NANS
Genes (72): SYPL1 MCUB SCPEP1 PPIC SH3BP5 SPON2 NDRG1 NAMPT SDC1 ADI1 YBX3 HYAL2 CD86 RPL13 B4GALT1 HBEGF TPM2 CYP27A1 SERINC2 PLXDC2 PDXK DUSP1 RPL10 THEMIS2 IFNGR1 MYL9 TMEM123 MGST2 FGR TBXAS1 IRF8 DHRS3 H2AJ HLA-DPA1 MT-ND1 TSPAN3 RPL41 TSPAN4 ALDH1A1 TCN2 CYB5A TSC22D1 RCN1 NBEAL1 EPHX1 MFSD1 PPT1 TKT CAVIN3 ZFP36L2 UBE2J1 TALDO1 TUBA1C AVPI1 NCF1 GNS CEBPD S100P BNIP3 LEPROT AP1S2 GABARAP EIF3L MAP3K13 CD40 TNFRSF1A PILRA NQO1 SDC4 IRF2BP2 MT1X RPL7A

Column: 262_2025_4179_MOESM2_ESM.pdf-23-SNX2
Genes (72): PABPC1 SMAP2 GNAQ ALDH1A1 LGALS3BP TUBB RPS8 CNIH4 NENF SYPL1 TGM2 TUBA1B RPL5 SLC31A2 RORA MT-ND4L ALOX5 ZFAND5 SELENOM SERINC2 LIMS1 CD86 CD83 TPD52 CDKN1A PILRA HYAL2 KLF3 FCGR3A KRT18 MYADM PLEK HNMT C5AR1 LAP3 SDCBP GNS FOXP1 KCNMA1 TALDO1 LIPA HLA-DRB1 SLC2A3 XBP1 BCL2A1 RTN4 ACTN1 AP1S2 SCARB2 FGL2 C3 MGST3 MCUB EPHX1 H1-0 SNX3 GCA GRINA AREG PLTP PRDX4 SELL TCEAL4 PDXK F3 CD4 HEXB CLDN7 SLC16A3 MACROH2A1 PON2 IL13RA1

Column: 262_2025_4179_MOESM2_ESM.pdf-24-MIF
Genes (68): MT-ND5 EIF4B RPL6 CLU IFIT3 CDKN1A FPR1 LIPA C5AR1 RAC1 TPT1 LAMB3 NDRG1 RTN4 SLC31A2 EFNA1 PRDX1 CYSTM1 KYNU PMP22 PGD DSTN BASP1 SERPINB6 TSPAN4 CITED2 PRDX4 AHNAK BEX3 RPL34 RAB25 NAMPT SPTSSA MT-ND4 MAP3K13 LTB WARS1 GADD45B SAMHD1 RHOB COMT TCEAL4 CAV2 HLA-DPB1 EGR1 CAST KCNMA1 SLC7A7 PLBD1 EMP3 HMGB3 HSD17B11 FGL2 RPL9 TAGLN2 ICAM2 TCEAL9 EIF1AY S100A11 TPM1 CPVL ALOX5 OLR1 LTA4H RAB34 CKB EEF2 MARCKSL1

Column: 262_2025_4179_MOESM2_ESM.pdf-25-ATOX1
Genes (70): RPL3 AQP3 CEBPB CTSD SDC4 SYPL1 YWHAH TCEAL9 RPL39 TAGLN2 ADI1 PLD3 TIMP2 PRDX1 CD83 ATP2B1 PHLDA2 LTA4H DAB2 LIPA TMEM176A LAIR1 LAPTM4A SYNGR2 LTB HLA-DRB5 SMIM14 NECTIN2 MGST1 TNFSF13B SGK1 CLEC7A LY86 NAMPT YBX3 BCAM PRDX4 CCND1 MT-ND4L CRIP2 TGM2 HPGD HSBP1 COXFA4L3 TSPAN13 IL13RA1 CPVL RAC1 OLR1 ETS2 FPR1 DSTN GRINA MGST2 CD55 RGCC RPS25 PTGR1 RAB34 PTTG1IP SMIM22 PPIC UBE2C S100A6 SLC7A7 MT-CO2 PLBD1 TSPAN4 SCARB2 HSPB1

Column: 262_2025_4179_MOESM2_ESM.pdf-26-CD4
Genes (67): FOSB IL13RA1 TCEAL9 AREG EIF5A EPCAM NECTIN2 RPS23 HLA-DMA PLD3 CNN3 LTA4H ATP1B1 DUSP6 CD81 GRINA CLEC7A AKR1C3 CREG1 HNMT SERPINB6 ZFP36 PTTG1IP CRIP2 EMP2 ZFP36L2 VEGFA SELL TXN TPM2 OLR1 FGR EPAS1 KCTD12 CAV2 APP DAB2 COMT RAC1 FCGR2A TMEM176A BCL2A1 VCAN ZFAND5 SMIM22 GBP1 PDK4 SLC7A7 CYSTM1 C3 TPM4 HLA-DMB ETS2 TIMP2 CEBPB LY86 MSR1 CD55 SNX10 BTG2 TREM2 TPM1 FXYD3 MARCKSL1 MT-ATP6 NCF2 IFNGR2

Column: 262_2025_4179_MOESM2_ESM.pdf-27-TPM2
Genes (71): APP ANXA1 ATOX1 BLVRB GPRC5A PHLDA2 HLA-DRB5 CSTA ICAM1 SOX4 S100A11 MSR1 MDK GCHFR PERP TREM1 TNFRSF12A SPTSSA HBB MGST2 PDK4 TGFBI RNASET2 TPM1 LILRB4 IFI30 PRDX1 TNFSF13B TMEM176A TREM2 CD151 PABPC1 FCGR2A LGALS3 MYL9 PLIN2 ID3 RTN4 YBX1 RPL17 CXCL3 SLC11A1 CD81 LY86 ETS2 FXYD3 CD74 HLA-DQA2 EPAS1 MT-CO1 CREG1 NFKBIA HNMT ID1 CPM ATP1B1 CD163 CNN3 S100A10 CLU KCTD12 MNDA SERPINF1 HLA-DMB ELF3 RAB13 AQP3 PMP22 F3 HBA2 STAT1

Column: 262_2025_4179_MOESM2_ESM.pdf-28-EEF1B2
Genes (65): HLA-DPA1 RNASET2 RPS28 CALHM6 NFKBIA PDZK1IP1 HLA-DQA1 ANXA2 MYL9 SMIM14 APP SNX10 S100A6 CAPG MIF HBA2 RAB31 FXYD3 RPS3A CYBB VCAN PDLIM1 LGALS1 SELENOP SPINT1 PTGR1 MT-ND3 VIM CD151 ASPH PLIN2 SERPINF1 CXCL3 IFI30 RPLP0 CD163 LILRB4 ID1 SLC11A1 IGSF6 RNASE6 LAPTM4A TYMP IFNGR1 CEBPB TREM1 SFN GSTP1 PERP LY96 HLA-DMA C19orf33 ICAM1 IFI27 ADM SAT1 CTSS HLA-DMB CLDN7 ATOX1 TGFBI TXN CSTA BEX3 SPARC

Column: 262_2025_4179_MOESM2_ESM.pdf-29-SGK1
Genes (65): RHOB CRIP1 NNMT MT-ND2 TNFRSF12A RNASE6 IFNGR1 ELF3 ANXA1 CALHM6 VSIG4 BLVRB CTSS ADM HLA-DMA TGFBI LGMN CXCL16 CD74 IER3 SMIM14 S100A14 PERP PLIN2 AKR1C3 KLF4 PDZK1IP1 HLA-DQB1 CYB5A CXCL3 RPL22 CYBB PAEP LY96 PSAP CD81 IGSF6 PDLIM1 SAT1 CLDN4 GLUL RNF130 CLU EPCAM SLC11A1 AKR1C2 PLAC8 CTSH F3 MNDA IFNGR2 TMEM176B ANGPTL4 DEPP1 C19orf33 CSTB LGALS3BP RAB31 ANXA2 S100A11 LGALS3 GPX3 MS4A4A EMP1 A2M

Column: 262_2025_4179_MOESM2_ESM.pdf-30-DSTN
Genes (58): SAT1 CTSZ FCGR3A MS4A6A ANGPTL4 CXCL2 SOCS3 ELF3 HLA-DQB1 TCIM RPL7 LGMN CAV1 GPX3 BLVRB RPL39 S100A13 PAEP CD14 RAB13 RGCC SFN SPI1 CD59 APLP2 MAFB RNF130 TFPI TM4SF1 AGR2 CXCL16 LY96 MS4A4A S100A10 IFITM3 SCGB1A1 NNMT CD9 MT-CO3 A2M RNASE6 ERRFI1 GPX4 S100P MNDA ASAH1 IER3 MT-CYB TMEM176B EMP2 PDLIM1 FOS DUSP1 ANXA2 SELENOP VSIG4 IL7R DEPP1

Column: 262_2025_4179_MOESM2_ESM.pdf-31-APLP2
Genes (57): CSTB NUPR1 CXCL2 CD14 SCGB1A1 RNF130 CTSZ SOCS3 GSN JUNB MS4A6A SCGB3A1 GPR183 AKR1C2 NNMT CD55 MDK C1orf162 S100P SCGB3A2 S100A16 LST1 GPX4 HLA-DQA1 KRT8 MARCO CAV1 SFTPA2 SLPI SFTPA1 CTSH MUC1 ALDH2 CAPG CFD LCN2 GPNMB A2M SERPING1 HBA2 RNASET2 MGST1 WFDC2 NPC2 SFN SFTA2 ERRFI1 CTSS PLAUR GLUL FCGRT MT-ND1 CD59 SPI1 SPARC FBP1 EPCAM

Column: 262_2025_4179_MOESM2_ESM.pdf-32-SFTPA2
Genes (56): PLAUR S100A10 FCGRT KRT7 NUPR1 SOD2 CSTB MGST1 KRT19 TYROBP KRT18 LCN2 IL7R SCGB3A1 SCGB3A2 SFTA2 FBP1 ALDH2 HBB ZFP36 GPNMB CFD IGFBP7 FGB CTSL RNASE1 MARCO CTSH FCER1G SFTPA1 TIMP1 HLA-DRA MGP HLA-DQB1 FN1 LST1 FCGR3A KRT8 MS4A7 FTH1 SFTPA2 CTSB CD9 AKR1C2 SOCS3 GPX1 SPINT2 SERPING1 PSAP TM4SF1 TACSTD2 LMNA MDK MT-ND3 GLUL FOS

Column: 262_2025_4179_MOESM2_ESM.pdf-33-GRN
Genes (42): SPP1 RPL41 SCGB3A2 IFITM3 CD68 IFI27 FTL RNASE1 CTSB NPC2 GPX1 RPS4Y1 C1orf162 FN1 IGFBP7 SERPINA1 TIMP1 SCGB1A1 HBB CST3 COXFA4L3 SLPI C1QA FCER1G S100A9 GRN APOE TYROBP SFTPC C1QB EEF1A1 S100A8 SFTPB C1QC CTSL FTH1 APOC1 AIF1 PSAP KRT19 HLA-DRB5 LMNA

Column: 262_2025_4179_MOESM2_ESM.pdf-34-FCER1G
Genes (9): TYROBP C1QB CST3 SPP1 LYZ SFTPC APOC1 TIMP1 C1QA
